Gene lists read by software from the paper's tables and supplementary files (Rummagene). Names were converted to human gene symbols, whatever the organism studied; row order is not kept.

Genes (18): ADA, CCL23, CCL25, CCL3, CCL8, CD274, CD40, CD6, CD8A, CDCP1, CST5, CXCL1, CXCL5, CXCL6, IL10RB, IL12B, LTA, VEGFA
Column: jjab157.nxml--Protein
Caption: associated with the level of 21 different proteins [Bonferroni-adjusted p = 1.41 × 10-7] [**Table 2**]  Local [cis-]pQTL meta-analysis revealed 23 independent cis-pQTL variants for 21 different plasma proteins in patients with IBDCD8AIL-18R1CDCP1CXCL1CXCL5CXCL6IL-12BTNFBVEGFAPD-L1IL-15RACD6MMP-1CCL23CCL3MCP-2CCL25ADACD40CST5IL-10RB

Genes (75): ADA, ARTN, AXIN1, CCL11, CCL13, CCL19, CCL2, CCL20, CCL23, CCL25, CCL28, CCL3, CCL4, CCL7, CCL8, CD244, CD274, CD40, CD5, CD6, CD8A, CDCP1, CSF1, CST5, CX3CL1, CXCL1, CXCL10, CXCL11, CXCL5, CXCL6, CXCL9, DNER, FGF19, GDNF, HGF, IFNG, IL10, IL10RA, IL10RB, IL12B, IL13, IL17A, IL17C, IL18, IL2, IL20RA, IL22RA1, IL2RB, IL4, IL5, IL6, IL7, KITLG, LIF, LIFR, LTA, MMP10, NGF, NRTN, NTF3, OSM, S100A12, SIRT2, SLAMF1, STAMBP, SULT1A1, TGFA, TNF, TNFRSF11B, TNFRSF9, TNFSF10, TNFSF11, TNFSF12, TNFSF14, TSLP
Column: jjab157_suppl_supplementary_tables_s1-s16.xlsx-Supplementary_Table_S1-Unnamed_1
Caption: proteins with their full names, abbreviations, and corresponding UniProt IDs can be found in **Supplementary Table S1, available as Supplementary data at ECCO-JCC online**  Click here for additional data file

Genes (72): ADA, ARTN, AXIN1, CCL11, CCL13, CCL19, CCL2, CCL20, CCL23, CCL25, CCL28, CCL3, CCL4, CCL7, CCL8, CD244, CD274, CD40, CD5, CD6, CD8A, CDCP1, CSF1, CST5, CX3CL1, CXCL1, CXCL10, CXCL11, CXCL5, CXCL6, CXCL8, CXCL9, DNER, FGF19, GDNF, HGF, IFNG, IL10, IL10RA, IL10RB, IL12B, IL13, IL17A, IL17C, IL18, IL20RA, IL2RB, IL4, IL5, IL6, IL7, KITLG, LIFR, LTA, MMP10, NGF, NRTN, NTF3, OSM, S100A12, SIRT2, SLAMF1, STAMBP, SULT1A1, TGFA, TNFRSF11B, TNFRSF9, TNFSF10, TNFSF11, TNFSF12, TNFSF14, VEGFA
Column: jjab157_suppl_supplementary_tables_s1-s16.xlsx-Supplementary_Table_S7-Unnamed_2; jjab157_suppl_supplementary_tables_s1-s16.xlsx-Supplementary_Table_S10-Supplementary_Table_S10_Associations_between_clinical_disease_activity_scores_and_plasma_protein_levels; jjab157_suppl_supplementary_tables_s1-s16.xlsx-Supplementary_Table_S10-Unnamed_5

Genes (59): ADA, AXIN1, CCL11, CCL13, CCL19, CCL2, CCL20, CCL23, CCL25, CCL28, CCL3, CCL4, CCL7, CD244, CD274, CD40, CD5, CD6, CD8A, CDCP1, CSF1, CST5, CX3CL1, CXCL1, CXCL10, CXCL11, CXCL5, CXCL8, CXCL9, DNER, FGF19, GDNF, HGF, IFNG, IL10RB, IL12B, IL17A, IL18, IL6, IL7, KITLG, LIFR, LTA, MMP10, NGF, NTF3, OSM, S100A12, SIRT2, SLAMF1, STAMBP, TGFA, TNFRSF11B, TNFRSF9, TNFSF10, TNFSF11, TNFSF12, TNFSF14, VEGFA
Column: jjab157_suppl_supplementary_tables_s1-s16.xlsx-Supplementary_Table_S8-Supplementary_Table_S8_Factors_corrected_for_each_individual_plasma_protein_in_CD_and_UC_separately

Genes (63): ADA, AXIN1, CCL11, CCL13, CCL19, CCL2, CCL20, CCL23, CCL25, CCL28, CCL3, CCL4, CCL7, CD244, CD274, CD40, CD5, CD6, CD8A, CDCP1, CSF1, CST5, CX3CL1, CXCL10, CXCL11, CXCL5, CXCL8, CXCL9, DNER, FGF19, GDNF, HGF, IFNG, IL10, IL10RA, IL12B, IL13, IL17A, IL17C, IL18, IL20RA, IL2RB, IL5, IL6, IL7, KITLG, LIFR, LTA, MMP10, NTF3, OSM, S100A12, SIRT2, SLAMF1, STAMBP, TGFA, TNFRSF11B, TNFRSF9, TNFSF10, TNFSF11, TNFSF12, TNFSF14, VEGFA
Column: jjab157_suppl_supplementary_tables_s1-s16.xlsx-Supplementary_Table_S9-Unnamed_3

Genes (15): ADA, CCL23, CCL25, CCL8, CD6, CD8A, CST5, CXCL1, CXCL5, CXCL6, IL10RB, IL12B, LTA, MMP10, VEGFA
Column: jjab157_suppl_supplementary_tables_s1-s16.xlsx-Supplementary_Table_S11-Unnamed_4

Genes (12): ADA, CCL25, CCL8, CD6, CD8A, CST5, CXCL5, CXCL6, IL10RB, IL12B, LTA, VEGFA
Column: jjab157_suppl_supplementary_tables_s1-s16.xlsx-Supplementary_Table_S12-Unnamed_4

Genes (64): ADA, AXIN1, CCL11, CCL13, CCL19, CCL2, CCL20, CCL23, CCL25, CCL28, CCL3, CCL4, CCL7, CCL8, CD244, CD274, CD40, CD6, CD8A, CDCP1, CSF1, CST5, CX3CL1, CXCL1, CXCL10, CXCL11, CXCL5, CXCL6, CXCL8, CXCL9, DNER, FGF19, GDNF, IFNG, IL10RA, IL10RB, IL12B, IL13, IL17A, IL17C, IL18, IL20RA, IL2RB, IL4, IL5, IL6, IL7, KITLG, LIFR, LTA, MMP10, NGF, NRTN, NTF3, SIRT2, SLAMF1, SULT1A1, TGFA, TNFRSF11B, TNFRSF9, TNFSF10, TNFSF11, TNFSF12, VEGFA
Column: jjab157_suppl_supplementary_tables_s1-s16.xlsx-Supplementary_Table_S13-Supplementary_Table_S13_Summary_statistics_of_cis-pQTL_mapping_in_the_full_IBD_cohort

Genes (17): ADA, CCL23, CCL25, CCL3, CCL8, CD274, CD40, CD6, CD8A, CDCP1, CXCL1, CXCL5, CXCL6, IL10RB, IL12B, LTA, VEGFA
Column: jjab157_suppl_supplementary_tables_s1-s16.xlsx-Supplementary_Table_S14-Unnamed_8

Paper: PMC8919819
